Gene lists read by software from the paper's tables and supplementary files (Rummagene). Names were converted to human gene symbols, whatever the organism studied; row order is not kept.

Genes (20): HERC6, LCORL, PPM1K, TIGD2, GPRIN3, PKD2, HERC5, MED28, PYURF, IBSP, ABCG2, HERC3, NCAPG, MEPE, DCAF16, LAP3, NAP1L5, FAM184B, FAM13A, SPP1
Column: animals-15-02577.nxml-Table_1-Gene

Paper: PMC12427317
